Paper: PMC9490378
Gene lists read by software from the paper's tables and supplementary files (Rummagene). Names were converted to human gene symbols, whatever the organism studied; row order is not kept.

Column: Table2.XLSX-Foglio1-Unnamed_1
Caption: Click here for additional data file
Genes (41): TLR4, VAV3, RET, NDRG1, TMEM54, LMCD1, GPRC5B, MILR1, HHIP, YIPF7, RFLNB, VGLL2, RIN2, SLC7A2, IGFBP3, FILIP1, SLC52A1, GLP1R, RHOQ, PDLIM3, POT1, TMEM175, SEMA3C, TUBB2B, PPP1R14C, PTPRE, LMBR1L, GPER1, UNC5A, KLF3, DOCK11, FZD2, NET1, NUPR1, TSPAN5, RNF128, MBOAT2, GATM, SLC2A13, CNTFR, LBH

Column: Table2.XLSX-Foglio1-Unnamed_4
Caption: Click here for additional data file
Genes (267): TEP1, SLC16A2, NSG1, MORC4, MID2, ALDH3A1, SAMD10, FBXW9, LIFR, PNP, PTPN22, PLXND1, XIRP2, POPDC2, CHRM3, NRP2, WWTR1, MYOM2, ANXA5, CNRIP1, KLHL31, NFIB, ZFPM1, BMPER, BACE2, ABI2, IFT46, MAN1A1, HSD11B2, ITGA6, B3GALT1, STOX2, GUCY1A2, JPH2, EZR, TLCD4, ADGRL2, PCDH7, FMO1, FAM20A, IKZF2, VEGFD, CHSY3, PELI1, LMO4, CD109, STON2, CD200, PRR14, NINJ1, SSBP2, FAM171B, EPHA7, CDH6, KIAA1217, LRIG3, STEAP3, REEP5, SGMS2, CA13, NEBL, BBS4, DNM3, CLSTN2, MYO18B, COL8A1, S1PR1, EOMES, C2CD2, SACM1L, SATB2, HCN1, GFI1, CH25H, TEAD4, SERTAD4, AHR, CPN1, TXNL4B, B4GALT6, CAVIN2, ZIC1, SLC20A1, TSPAN12, CDH10, AWAT2, PLEKHG1, HTRA1, GXYLT2, SLC7A5, TIPARP, INSYN2A, WRAP53, ANK3, CPD, DACH1, IL17RD, ROBO1, GATA3, MERTK, VSTM2B, YPEL4, MAGI3, CAPN6, COL12A1, WNT2, FOXP2, OSR2, APOBEC2, XIRP1, EEF2K, GAB1, KCNK13, FLRT3, TNS1, ATP8A1, CERS4, IL13RA1, CDH20, SFRP2, ATP1A2, MARCKS, SLC7A11, TMTC4, GNB4, EGFR, ARRB2, PIK3R5, ADH7, ANGPT2, DACT1, SCCPDH, SYNPO2L, RAB43, UNC13B, AR, STRIP2, CPT1B, EPHB2, PLCL1, MCUB, CCBE1, ACAA2, CAVIN3, TSLP, ENTREP2, GOLIM4, PRICKLE1, HS6ST2, CLDN4, CLCN3, SOBP, ERICH6, RHBDF2, ESRRB, LACTB2, ARNT2, SRXN1, WWC2, B3GNT5, REPS1, STRN, POMT2, LONRF3, PLAAT3, SH3BGRL2, IDO1, B4GALT4, EPHA3, SLC35G2, MRAS, PDGFRL, KITLG, RELN, NPRL2, AMIGO2, TNC, CERCAM, KLHL40, TOX3, TPGS2, LYPD1, AREG, EFEMP1, HOXC12, RHAG, LIN7A, FMOD, MOCS2, MAST2, ADCY7, SCN7A, ITGB4, SLITRK2, CLCN6, TPH1, MTIF3, TMEM41A, KAT2B, IDI1, ADAMTS5, ANXA7, MTNR1B, ASAP3, ETV5, ADAMTS9, DLX3, GPAM, EBPL, TSPAN7, TENT5A, AZI2, SORD, FZD4, SLC16A13, RCAN2, HSPA12A, DUSP6, SH3RF1, ITGB8, ACSL1, SCML4, LRIG1, TYW5, PER1, PARP8, COCH, SLC16A4, KLF5, PPM1L, SLC66A3, NEK1, CHRDL1, RGS2, MAPKBP1, LEF1, GEM, TRIM16, SEPTIN6, MLLT3, SERPINI1, CYP51A1, SOX11, KHDRBS3, PTPRZ1, SLC41A2, FOXC2, APBB1IP, RBM11, MMP15, CPED1, MBOAT1, IGF1, KCNQ4, CSPP1, RTL6, DOCK5, ADAMTS1, TLL1, RNF182, FIBIN, EEA1, HEY1, FAM181B, SLC39A1, PHF21B, MYOG

Column: Table2.XLSX-Foglio1-Unnamed_7
Caption: Click here for additional data file
Genes (47): TBC1D24, IFI30, FNDC1, NDC1, RDH5, ZHX3, NRN1, CRIM1, GNE, MGAT4B, H1-0, P3H2, FOXP1, PCOLCE, TMEM9, NR1D1, RGS4, SRGAP1, MMP2, GREB1, LRRC8C, GJB3, GAL, SLC25A32, ANG, SLC16A9, STAMBPL1, THEM6, ADAM12, ATXN7L1, ABCB6, RETSAT, SLC52A2, DGKG, PHYHIPL, RCL1, LORICRIN, DDIAS, RARG, SNX10, CPT1A, PRKCB, SERPINB8, LRRC17, DOCK8, LURAP1L, LDHB

Column: Table4.XLSX-Foglio1-Unnamed_0; Table4.XLSX-Foglio1-Unnamed_1
Caption: Click here for additional data file
Genes (17): STAMBPL1, MILR1, LMBR1L, LBH, MMP2, NUPR1, ADAM12, RARG, SEMA3C, PDLIM3, FZD2, THEM6, GAL, LRRC8C, RHOQ, TMEM9, GPRC5B

Column: Table4.XLSX-Foglio1-Unnamed_4
Caption: Click here for additional data file
Genes (6): GPRC5B, FZD2, RARG, MMP2, RHOQ, GAL

Column: Table4.XLSX-Foglio1-Unnamed_5
Caption: Click here for additional data file
Genes (5): RARG, THEM6, LMBR1L, SEMA3C, NUPR1

Column: Table4.XLSX-Foglio1-Unnamed_6
Caption: Click here for additional data file
Genes (6): STAMBPL1, MILR1, LBH, ADAM12, GPRC5B, TMEM9

Column: Table1.XLSX-Sheet1-Unnamed_0
Caption: Click here for additional data file
Genes (16): MYF5, MYH2, LGR5, TRIM43, KHDC1L, MYC, MBD3L2, MYOD1, MYMK, PRAMEF1, TBP, ZSCAN4, CDKN1A, AXIN2, MYOG, RPLP0

Column: Table3.XLSX-CPM-Supplementary_Table_3
Caption: Click here for additional data file
Genes (89): SLC7A2, CPT1A, PRKCB, STAMBPL1, YIPF7, GATM, CNTFR, P3H2, TMEM54, MMP2, GPRC5B, NRN1, ADAM12, MGAT4B, CPM, RETSAT, MBOAT2, DGKG, SRGAP1, LBH, KLF3, NR1D1, GREB1, NET1, UNC5A, TUBB2B, RET, FZD2, TBC1D24, FILIP1, VAV3, SERPINB8, PHYHIPL, LURAP1L, GJB3, RHOQ, LMBR1L, ATXN7L1, SLC25A32, IGFBP3, GAL, GNE, SLC2A13, DOCK11, TMEM9, RDH5, FOXP1, POT1, FNDC1, CRIM1, PPP1R14C, RIN2, IFI30, PCOLCE, GPER1, TNMD, SEMA3C, RFLNB, NDC1, PDLIM3, SLC52A1, DDIAS, TMEM175, RARG, LRRC8C, DOCK8, PTPRE, TSPAN6, RGS4, RCL1, ANG, THEM6, H1-0, ABCB6, RNF128, SNX10, SLC16A9, LDHB, MILR1, NDRG1, SLC52A2, ZHX3, LRRC17, TLR4, VGLL2, HHIP, LMCD1, NUPR1, TSPAN5

Column: Table3.XLSX-Data_Norm_Morpheus-Supplementary_Table_3
Caption: Click here for additional data file
Genes (86): FILIP1, CRIM1, ZHX3, NUPR1, SLC52A1, TSPAN5, TMEM54, SLC2A13, ANG, H1-0, GPER1, SRGAP1, DGKG, SLC7A2, SNX10, MMP2, THEM6, CNTFR, FOXP1, DDIAS, TBC1D24, RIN2, PCOLCE, RDH5, IGFBP3, NRN1, LDHB, GPRC5B, RHOQ, LRRC8C, CPT1A, RNF128, DOCK11, FNDC1, SLC25A32, YIPF7, RARG, GNE, TUBB2B, PPP1R14C, TMEM175, DOCK8, FZD2, ATXN7L1, ADAM12, STAMBPL1, RETSAT, TLR4, GATM, NR1D1, IFI30, MILR1, LMCD1, SERPINB8, POT1, MGAT4B, RFLNB, NDC1, SLC16A9, PTPRE, PDLIM3, LBH, LRRC17, P3H2, NET1, RGS4, VAV3, TMEM9, PRKCB, SEMA3C, ABCB6, LURAP1L, NDRG1, MBOAT2, RCL1, UNC5A, RET, GREB1, HHIP, GAL, LMBR1L, KLF3, SLC52A2, PHYHIPL, VGLL2, GJB3
